Paper: PMC9071898
Gene lists read by software from the paper's tables and supplementary files (Rummagene). Names were converted to human gene symbols, whatever the organism studied; row order is not kept.

Column: BMRI2022-2775434.nxml--Target
Caption: **Table 4**  The results of molecular dockingTNFKaempferolEupatinIL6ATK1VEGFATP53SRCCASP3EGFRCTNNB1STAT3
Genes (9): EGFR STAT3 TNF VEGFA CASP3 TP53 CTNNB1 IL6 SRC
